Paper: PMC9170359
Gene lists read by software from the paper's tables and supplementary files (Rummagene). Names were converted to human gene symbols, whatever the organism studied; row order is not kept.

Column: DataSheet1.docx-2-GPCR_Uniprot_Gene_Name; DataSheet1.docx-3-GPCR_Uniprot_ID
Caption: Click here for additional data file
Genes (26): CCKAR, ADRB3, GLP1R, VIPR1, AGTR1, ADRB2, PTH2R, CALCRL, DRD1, CRHR2, OPRM1, GPR52, GLP2R, GIPR, AVPR2, ADRB1, MC4R, GCGR, OPRK1, SCTR, CALCR, CRHR1, PTH1R, GHRHR, FZD7, SMO
